Paper: PMC10363146 (part 22 of 27)
Source: Rummagene, which extracts columns of genes from supplementary tables. Genes are given as human symbols even where the study used another organism, and not in the table's order.

Column: 41598_2023_38681_MOESM1_ESM.pdf-473-FILIP1L
Caption: statistically significant increase of Myc in normal compared to tumour tissue (Supplementary file, Fig. **S1**)  Supplementary Information
Genes (23): BRCA2 CALD1 COL11A1 CSF2RB DDX10 DMP1 GASK1B GIMAP6 GPCPD1 HTR1D IKZF3 JAML JCHAIN KCNA1 LRRC15 MAPT MRC1 NID2 PRNP SGMS1 SHC4 TM4SF1 UBE2V2

Column: 41598_2023_38681_MOESM1_ESM.pdf-473-PCDH19
Caption: statistically significant increase of Myc in normal compared to tumour tissue (Supplementary file, Fig. **S1**)  Supplementary Information
Genes (25): ADH1C ANTXR1 AZU1 C1QTNF2 CD109 CNRIP1 ENTPD3 FADS2 GPN3 HLA-DOA IGSF6 KDM6A KRT34 MEX3B MTAP NCAPG2 NTN4 OR10H1 PABPC1 PHOSPHO2 SCCPDH SGK1 SLC9B2 SUSD5 SYNPO2L

Column: 41598_2023_38681_MOESM1_ESM.pdf-473-PCDHGA9
Caption: statistically significant increase of Myc in normal compared to tumour tissue (Supplementary file, Fig. **S1**)  Supplementary Information
Genes (27): ACVRL1 ALDH3B2 CAMK4 CCDC3 CD27 CELF3 COL5A2 CRYM CXCR6 H3-3B IGSF1 IL33 KIR3DL2 KMT2E LAX1 LYPD6 MN1 MYLK P2RY6 PBRM1 POLE2 POTEF SYNPO2 SYT12 TLL2 VCAN ZPR1

Column: 41598_2023_38681_MOESM1_ESM.pdf-473-PLEKHO1
Caption: statistically significant increase of Myc in normal compared to tumour tissue (Supplementary file, Fig. **S1**)  Supplementary Information
Genes (27): ACKR3 AKAP9 ALOXE3 ATP4B CARD16 CCN1 CCNA1 CCND2 CLEC10A CLIC2 DSE FBLIM1 LAG3 LIG1 MYCBP NDEL1 NKX3-1 NWD2 PLCXD2 PTPN12 PUS7 RHAG SELP TCEAL1 VEGFD XPC ZNF831

Column: 41598_2023_38681_MOESM1_ESM.pdf-473-QTRTD1
Caption: statistically significant increase of Myc in normal compared to tumour tissue (Supplementary file, Fig. **S1**)  Supplementary Information
Genes (25): ABI3BP ADAM28 ATP6V1C1 CASP5 CLXN CPSF6 CTSV DLGAP2 DSTN FANCM FES GABRB1 HMOX1 IL21R LMNB1 NDN NIBAN1 PGAP4 PLEKHF2 PTPRT SEL1L2 SLAMF1 THBS2 UTRN VSIG1

Column: 41598_2023_38681_MOESM1_ESM.pdf-473-TMEM150C
Caption: statistically significant increase of Myc in normal compared to tumour tissue (Supplementary file, Fig. **S1**)  Supplementary Information
Genes (24): ADIG ANXA1 BCL11B CAV1 CCR5 CHST13 CIP2A CMKLR1 ERG FBLN5 GPR15 HIVEP3 IGSF9B IL10 NDST3 PARVA PLA2G1B POLA1 SGCG SLC14A2 SLC26A8 TNFRSF9 TRAT1 VIRMA

Column: 41598_2023_38681_MOESM1_ESM.pdf-473-CCL7
Caption: statistically significant increase of Myc in normal compared to tumour tissue (Supplementary file, Fig. **S1**)  Supplementary Information
Genes (24): AIF1 BANK1 CD209 CHST11 COL3A1 CYRIB HK3 KLF4 LAYN LILRA5 LILRA6 MARCKSL1 MCAM MIDEAS MMP10 NBN PAX9 PITX1 PLEKHA2 PRKAR2B RBM3 TRDMT1 XIRP1 ZNF460

Column: 41598_2023_38681_MOESM1_ESM.pdf-474-NLRP1
Caption: statistically significant increase of Myc in normal compared to tumour tissue (Supplementary file, Fig. **S1**)  Supplementary Information
Genes (24): ARL4C AXL C12orf42 CALHM2 ENTHD1 FLT3 GABRA4 GNG11 ING3 ITK NCAPD3 PAWR PCDHB4 PDLIM4 PLXND1 RPL30 RPS6KA5 SH2D2A SLC40A1 SLC7A7 STEEP1 TNFAIP2 TNXB ZNF423

Column: 41598_2023_38681_MOESM1_ESM.pdf-474-PLEK
Caption: statistically significant increase of Myc in normal compared to tumour tissue (Supplementary file, Fig. **S1**)  Supplementary Information
Genes (26): ACTB ADGRD1 AFF2 AP1S2 ARHGDIG CCL26 CCN4 CYP2S1 DDX3X DSCC1 FCRL5 FRMD6 GPR19 HGF LAMP5 LCK MMP1 ODAM PLXNC1 PRELP RDX SLC25A32 ST8SIA2 TNFRSF11B VSIG4 WNT5A

Column: 41598_2023_38681_MOESM1_ESM.pdf-474-PPP1R12A
Caption: statistically significant increase of Myc in normal compared to tumour tissue (Supplementary file, Fig. **S1**)  Supplementary Information
Genes (27): ABCE1 ABL2 ACTG1 ADAMTS12 ASB15 B3GNT5 CAMK1G DHH FMN2 FN1 GRHL2 H3-5 IRF1 KCND3 MDFI MMRN1 MRE11 NCAM2 PCDHGB2 PTHLH RDH12 SCML4 SLC7A14 SLIT3 ST6GALNAC1 SYT9 TLR6

Column: 41598_2023_38681_MOESM1_ESM.pdf-474-THSD4
Caption: statistically significant increase of Myc in normal compared to tumour tissue (Supplementary file, Fig. **S1**)  Supplementary Information
Genes (25): ADGRL4 C11orf58 CCR4 CD163 CMKLR2 CRTAM DERL1 EIF3H ELK3 ITGA5 MALL NT5E PLN PPP1R18 PTX4 RAET1E RTL3 RTP5 S100Z SLC22A16 SSTR1 TCF4 TIPE1 UTP23 WNT7A

Column: 41598_2023_38681_MOESM1_ESM.pdf-474-TIGIT
Caption: statistically significant increase of Myc in normal compared to tumour tissue (Supplementary file, Fig. **S1**)  Supplementary Information
Genes (27): ACTA1 APLN BAGE CBLB CCK CD1C CD34 CGAS CNTN5 FGFBP1 FGFR1OP2 FPR3 GLIPR1L1 GNL3 KDELR3 KIF5C LCP2 LYZ PCDHB8 PDGFB PM20D1 PTPRE RBMXL1 RFTN1 SH2B3 STK17B VGLL1

Column: 41598_2023_38681_MOESM1_ESM.pdf-474-TTC17
Caption: statistically significant increase of Myc in normal compared to tumour tissue (Supplementary file, Fig. **S1**)  Supplementary Information
Genes (26): ALYREF ANGPTL2 ANKDD1A ARSB CD38 CRYAB DOCK11 DPYSL3 FAM43A FAR2 IGDCC4 KCNA6 MAP3K1 MFAP4 MFSD2A MYH7 NECAP1 SELE SOX17 TASL TASP1 TIE1 TRA2B TTYH3 UBASH3B ZPBP

Column: 41598_2023_38681_MOESM1_ESM.pdf-474-CD5
Caption: statistically significant increase of Myc in normal compared to tumour tissue (Supplementary file, Fig. **S1**)  Supplementary Information
Genes (26): ALPK2 C4A CCNYL1 CFAP47 CRACR2A CYBB EOGT FAP GAL GNA14 GOSR2 IL23A KCNT2 KIF20B LETM2 LYN OR51B5 PATL1 PCDHB7 PCDHGB7 PKHD1L1 SIGLEC1 SLC2A10 STAB1 TGFB2 TPM1

Column: 41598_2023_38681_MOESM1_ESM.pdf-474-AMOTL2
Caption: statistically significant increase of Myc in normal compared to tumour tissue (Supplementary file, Fig. **S1**)  Supplementary Information
Genes (25): ADORA2B AKAP7 CALHM5 CCIN CD19 CPNE7 CXCL9 DAPP1 DCTN6 DMBT1 DTD2 FEZ1 HSD11B1 IL2RG ITGA9 LRRN3 NES NUAK1 OLFML2B PTPN7 RPS27 RXFP1 SIGLEC14 SLC16A14 SULT1E1

Column: 41598_2023_38681_MOESM1_ESM.pdf-474-EFNB2
Caption: statistically significant increase of Myc in normal compared to tumour tissue (Supplementary file, Fig. **S1**)  Supplementary Information
Genes (26): AKAP12 ANK1 APOBEC3G BEST1 CAPN5 CCR7 CD93 CDR2 ELAPOR1 FHL2 FYN IL6 KCNK6 KLF10 MCTP1 MTBP NUP107 PCDHA8 RASSF2 SIGLEC7 SMOC2 TMT1B TPT1 TRIM29 TSLP VCAM1

Column: 41598_2023_38681_MOESM1_ESM.pdf-474-OAS2
Caption: statistically significant increase of Myc in normal compared to tumour tissue (Supplementary file, Fig. **S1**)  Supplementary Information
Genes (26): ATM CDK17 COL5A1 CUX2 CXCR3 DSC3 EIF3E EREG FGD5 GASK1A MAK16 NUP62CL PALLD PARM1 PCDHGA5 PIK3AP1 PLSCR1 PTX3 RCN1 RHOJ RRP15 SEMA7A SLC4A7 SSTR3 ST8SIA1 TGM2

Column: 41598_2023_38681_MOESM1_ESM.pdf-474-PTRF
Caption: statistically significant increase of Myc in normal compared to tumour tissue (Supplementary file, Fig. **S1**)  Supplementary Information
Genes (26): ABCA4 ABI3 ART4 CD200R1 CREBZF CRYBB1 DISP3 GPR12 HACD4 HELB HLA-DRB1 ICOS IL11 ITGA11 MIPOL1 NEBL PLEKHO2 PLSCR4 PXDN RLIM SEC23A SERPINB9 SLC8A1 TM4SF18 TREM1 TRIM22

Column: 41598_2023_38681_MOESM1_ESM.pdf-475-C13orf36
Caption: statistically significant increase of Myc in normal compared to tumour tissue (Supplementary file, Fig. **S1**)  Supplementary Information
Genes (24): ACTG1 ACTN1 APOBEC3A BNIP2 CDCA7 CSDC2 DYNC1I1 F2R FABP5 FLNC FOXC2 GPR85 GRK5 HEG1 KCNG2 LRRC4C NFX1 PTPRO STAT4 STAT5A THBD TRPV2 TTYH2 UGT2B4

Column: 41598_2023_38681_MOESM1_ESM.pdf-475-GCKR
Caption: statistically significant increase of Myc in normal compared to tumour tissue (Supplementary file, Fig. **S1**)  Supplementary Information
Genes (25): ARHGAP23 CASP1 CDH5 DDI2 EDAR GPR50 GPX8 GTPBP2 HLA-DQA1 IL4R KLHL4 LMCD1 MAGEH1 MARCO MEDAG NID1 PCDHGA12 PTGER4 S1PR1 SIRPA TMEM150B TNFSF11 TNFSF18 TNNT2 UBASH3A

Column: 41598_2023_38681_MOESM1_ESM.pdf-475-EPB41L2
Caption: statistically significant increase of Myc in normal compared to tumour tissue (Supplementary file, Fig. **S1**)  Supplementary Information
Genes (22): ANKRD55 B4GALT6 CD28 DAB2 DLC1 DLGAP2 FLRT2 INHBA LRRC8C NKD1 NPL PCDHB10 PCDHGA4 PGS1 SIRPD SKIL SLC25A53 TMEM26 TNIP3 TSPAN2 VIM WEE1

Column: 41598_2023_38681_MOESM1_ESM.pdf-475-TMEM64
Caption: statistically significant increase of Myc in normal compared to tumour tissue (Supplementary file, Fig. **S1**)  Supplementary Information
Genes (22): ARHGAP15 CCN2 CTNNAL1 EFTUD2 FOLR2 GALNT6 HEPH HPS5 LOX NLRP10 NSG1 NXNL2 OLFM1 PANK2 PCDHAC2 PTGER2 RNF19A SLFN11 STRA6 TJP1 TMEM71 VCPIP1

Column: 41598_2023_38681_MOESM1_ESM.pdf-475-PCSK5
Caption: statistically significant increase of Myc in normal compared to tumour tissue (Supplementary file, Fig. **S1**)  Supplementary Information
Genes (24): ADAMTS7 AEBP1 ANKRD1 ASB11 C3orf52 CFB EEIG2 FAM117A GASK1A GLIPR2 GNG2 IRF8 LGI2 MRC2 MYADM OXTR PCDHB9 PPP1R16B PRUNE2 RPL7 SMCO3 TAS2R50 TGFBI UCN2

Column: 41598_2023_38681_MOESM1_ESM.pdf-475-CHST8
Caption: statistically significant increase of Myc in normal compared to tumour tissue (Supplementary file, Fig. **S1**)  Supplementary Information
Genes (22): AKAP5 APOC2 CFH EDN1 GRIA1 HAUS6 HECW2 IFI16 IKBIP LCP1 LRP1 ME1 PHYHIP PMP22 PRKCB SH3RF2 SNAI2 STEAP1 TIMP3 TMEM273 TRPA1 XYLT1

Column: 41598_2023_38681_MOESM1_ESM.pdf-475-ACTA2
Caption: statistically significant increase of Myc in normal compared to tumour tissue (Supplementary file, Fig. **S1**)  Supplementary Information
Genes (24): APOBEC3C ARHGAP25 CD80 CDH11 DCP1A DOK2 FOXL1 GLIPR1 IL1RAP ITGA4 LOC728392 LOXL3 MED30 MNMIP1 PDLIM3 PIM2 PLTP PTPRH SMTNL1 SNX16 SYTL2 THBS1 TULP2 ZSCAN23

Column: 41598_2023_38681_MOESM1_ESM.pdf-475-AFF3
Caption: statistically significant increase of Myc in normal compared to tumour tissue (Supplementary file, Fig. **S1**)  Supplementary Information
Genes (23): CCR1 CD82 CILP2 CPAP EMILIN2 GPR50 HLA-DMA MICAL2 MX2 MYOCD PAG1 PCDHB16 PCDHB3 PDCD1LG2 RARRES1 RUFY4 SLC43A3 SLFN12L SNX30 TCP11L1 TFEC TFPI2 TRABD2A

Column: 41598_2023_38681_MOESM1_ESM.pdf-475-TCEAL7
Caption: statistically significant increase of Myc in normal compared to tumour tissue (Supplementary file, Fig. **S1**)  Supplementary Information
Genes (25): A2M ADAM19 CASQ2 CD200 CD70 CNTNAP3 FADS1 FLI1 GBP1 HLA-DMB LCTL LGALS2 MPEG1 MT3 PCDHB6 PGM2 POSTN PROS1 SAMSN1 STX11 SV2A TMEM200A TMEM45A VPS25 ZFAND1

Column: 41598_2023_38681_MOESM1_ESM.pdf-475-TNC
Caption: statistically significant increase of Myc in normal compared to tumour tissue (Supplementary file, Fig. **S1**)  Supplementary Information
Genes (25): APBA1 BTBD19 C8orf34 CCDC170 CD163L1 CLDN1 CR1 FBN1 FCGR2A FSTL1 GAP43 ICAM1 LILRA2 LYPD5 MGP MSRB3 NRROS OR4F21 PLXND1 PRKD3 RORA RUBCNL SAMD3 TESK2 ZCCHC18

Column: 41598_2023_38681_MOESM1_ESM.pdf-475-CMAH
Caption: statistically significant increase of Myc in normal compared to tumour tissue (Supplementary file, Fig. **S1**)  Supplementary Information
Genes (24): B3GNT7 CD53 ERICH3 FERMT1 HTR2B MEDAG MICAL2 NR5A2 PCDHB3 PDE8B PEAR1 PLEKHG2 PPM1J RHO SERPINE2 SLC25A21 SLC9A9 SMCO4 SPARC SULF1 TRAPPC3L TRIM59 TUBB ZEB2

Column: 41598_2023_38681_MOESM1_ESM.pdf-476-PTPN22
Caption: statistically significant increase of Myc in normal compared to tumour tissue (Supplementary file, Fig. **S1**)  Supplementary Information
Genes (26): AFAP1L2 AQP3 ARHGEF3 ASGR1 ATP6V1C1 ATP8B1 BSPRY BTK CARS1 CMYA5 CPA1 DCUN1D1 DHH ERI1 ERICH6 GATA6 GRIN1 GUCY1A1 HHATL KCNT2 PDLIM1 PLK5 STEAP3 TOPORS TSC22D2 WNT7A

Column: 41598_2023_38681_MOESM1_ESM.pdf-476-SNORA67
Caption: statistically significant increase of Myc in normal compared to tumour tissue (Supplementary file, Fig. **S1**)  Supplementary Information
Genes (25): AKAP1 BNIP3L C5AR1 CAPZA1 CD70 CDSN CEP85L CLIC4 CTPS1 DDN DUSP7 EIF4G2 EVI2A GYPC IL17RD LAIR1 MARVELD1 MRPL3 MYO1G PRPH2 SPICE1 TFEC UBA3 VIM ZDHHC13

Column: 41598_2023_38681_MOESM1_ESM.pdf-476-ARAP3
Caption: statistically significant increase of Myc in normal compared to tumour tissue (Supplementary file, Fig. **S1**)  Supplementary Information
Genes (26): ARPP19 AVPR2 BCL11B C8orf58 CATSPER1 CATSPERG CHSY1 EDNRA EEIG2 EOMES EPHB2 EPHX4 GNL3 HCK IGF2 ITGAM KSR2 MS4A6A NFATC2 PDGFA PLN RAD21 RNF32 RTN4RL2 SKOR1 TYMP

Column: 41598_2023_38681_MOESM1_ESM.pdf-476-EIF5A2
Caption: statistically significant increase of Myc in normal compared to tumour tissue (Supplementary file, Fig. **S1**)  Supplementary Information
Genes (25): ADAM10 BZW2 CORO1C DCAF13 DENND6A ELAPOR1 ENTPD7 GBGT1 GPNMB HLA-DOB HRC IL1A ITIH3 LACTB2 MAK16 MCOLN2 NCBP2 PLAAT3 RIC1 SH2D6 SLC22A3 SLC43A1 SLC9A9 TINF2 XPA

Column: 41598_2023_38681_MOESM1_ESM.pdf-476-PCDH17
Caption: statistically significant increase of Myc in normal compared to tumour tissue (Supplementary file, Fig. **S1**)  Supplementary Information
Genes (26): ACO1 ATF3 C1QB C1QTNF1 CRIP1 CXCL8 FBXO5 GLE1 IL16 IRAK3 LRRCC1 LTC4S MAK MAP3K6 MOXD1 NES PALM2AKAP2 PPP1R16B SBF2 SH3PXD2B SKIL SLC43A3 SVIL TNFRSF1B UHRF2 VMO1

Column: 41598_2023_38681_MOESM1_ESM.pdf-476-RASA2
Caption: statistically significant increase of Myc in normal compared to tumour tissue (Supplementary file, Fig. **S1**)  Supplementary Information
Genes (27): ADIRF BEST4 CRISPLD2 FMN1 GALNTL6 GTF2E1 LBX2 MFSD1 MRPS22 MSC MUSTN1 MYADM NAA15 NAGLU PDLIM7 PRKCH PRPF38A RMP64 RNF168 SLC37A2 SLC7A7 SMC2 SP1 TASOR TNFRSF8 UMODL1 WNT5B

Column: 41598_2023_38681_MOESM1_ESM.pdf-476-ROBO1
Caption: statistically significant increase of Myc in normal compared to tumour tissue (Supplementary file, Fig. **S1**)  Supplementary Information
Genes (25): CANT1 CTR9 EFHC2 FXYD5 HILPDA IL4R LRCH3 MTMR7 NNMT NRG2 OPN4 PGRMC2 PLPPR4 PLXNA2 PRR29 PSMD11 PTGIR TMEM132A TMEM176A TNFRSF19 UNC13D VAV1 ZBTB10 ZDHHC21 ZNF623

Column: 41598_2023_38681_MOESM1_ESM.pdf-476-SSTR2
Caption: statistically significant increase of Myc in normal compared to tumour tissue (Supplementary file, Fig. **S1**)  Supplementary Information
Genes (26): CD1C CTSA FBXO45 FYTTD1 HLA-G HPGDS MEIS3 MTMR9 NUBPL OIT3 OXR1 PODNL1 PRKDC RAC3 RAPGEF5 SET SETX SLC29A1 SSMEM1 SSUH2 TMF1 UGT2A1 ZBTB26 ZC3HAV1L ZNF525 ZNF91

Column: 41598_2023_38681_MOESM1_ESM.pdf-476-UBXN2B
Caption: statistically significant increase of Myc in normal compared to tumour tissue (Supplementary file, Fig. **S1**)  Supplementary Information
Genes (27): ACER3 ADAMTS4 ADM2 ANKRD34B ARL13B ART1 CASP14 DOP1B HES2 IGDCC3 IKBKB LRRC37A METTL21C MYOCD RABGAP1 RARG RPL22L1 SLAMF9 TERF1 TMEM39A TSPAN5 UBE2J1 XKR9 XKRX ZDHHC23 ZNF704 ZNF813

Column: 41598_2023_38681_MOESM1_ESM.pdf-476-THTY6
Caption: statistically significant increase of Myc in normal compared to tumour tissue (Supplementary file, Fig. **S1**)  Supplementary Information
Genes (22): ABCG4 ADIPOQ CALY CHST1 COL5A3 CRTAM CTHRC1 EXOC3L4 FIBCD1 GJA8 GOLGA6A MYO6 NPDC1 NXF3 NXPE4 PNOC RCSD1 RGP1 SMC4 TSKU VSX2 ZNF121

Column: 41598_2023_38681_MOESM1_ESM.pdf-476-IZUMO1
Caption: statistically significant increase of Myc in normal compared to tumour tissue (Supplementary file, Fig. **S1**)  Supplementary Information
Genes (27): ALDH3B1 ANKRD30BL ANPEP ARID1A ATP13A3 ATP2A3 CC2D2B CCL11 CEBPG DEFA1B DOK1 EIF3H FCRL3 FKBP10 FUT4 GNG13 HAVCR2 HLA-DPB1 NLGN3 PAGE2B PSG6 PSIP1 SLC6A1 SMIM43 SMURF2 TM6SF2 TMCC1

Column: 41598_2023_38681_MOESM1_ESM.pdf-477-OLFML1
Caption: statistically significant increase of Myc in normal compared to tumour tissue (Supplementary file, Fig. **S1**)  Supplementary Information
Genes (25): APOC1 BATF3 CCKBR CP CRK CXCL2 DOC2B DTX3L FBXO32 GON4L GREB1 LAMC2 LOXL3 MMP11 NSUN3 PARP9 PARVA PCNP PHC3 PPIL1 SLC15A2 TMEM26 TYW2 XYLT1 ZNF469

Column: 41598_2023_38681_MOESM1_ESM.pdf-477-TMC8
Caption: statistically significant increase of Myc in normal compared to tumour tissue (Supplementary file, Fig. **S1**)  Supplementary Information
Genes (26): AHDC1 BUD13 C1S CSPG4 ENC1 FHL2 HRH1 HSD17B6 ITIH4 KCNJ5 LRIG2 LRRC75A LY96 MCF2L2 MTSS1 PCM1 PDE4B PIK3C2A RHOJ SAA4 SIK1 SYNCRIP TIPE1 TUT7 YIPF1 ZNF676

Column: 41598_2023_38681_MOESM1_ESM.pdf-477-ZNF883
Caption: statistically significant increase of Myc in normal compared to tumour tissue (Supplementary file, Fig. **S1**)  Supplementary Information
Genes (26): ADA ADRA1A ARHGAP17 CD8A DCLRE1B DNAJA1 FAR2 FKTN IQCB1 LAMP3 LAYN LRRC42 MYCT1 MYNN PNMA5 PPP2R2A RAB33A RPGR SOCS3 SYT11 TINAGL1 TMC6 TOMM70 ZNF256 ZNF292 ZNF484

Column: 41598_2023_38681_MOESM1_ESM.pdf-477-MYL3
Caption: statistically significant increase of Myc in normal compared to tumour tissue (Supplementary file, Fig. **S1**)  Supplementary Information
Genes (27): ARK2C ARSI CCNL1 CKS2 CNGB1 F2 FMO3 GPATCH2L GRN HOATZ INHBA LFNG LGI4 OLFML2A PABPC3 PGPEP1L PIK3R5 PLEKHD1 PPP1R18 RAB2A RALGDS SLFN11 SPOCD1 TMEM176B TMEM54 TNXB VIRMA

Column: 41598_2023_38681_MOESM1_ESM.pdf-477-CHAT
Caption: statistically significant increase of Myc in normal compared to tumour tissue (Supplementary file, Fig. **S1**)  Supplementary Information
Genes (25): ADCY4 AOC3 BCOR CD68 CRIP3 DCAF1 DLX1 ECPAS FUT7 HCLS1 JCAD MFAP2 PFKFB1 PHLDA2 PLPP6 PPFIBP1 PRDM1 RAB32 SLAMF8 SLC5A3 TUBA1A UCN2 ZNF436 ZNF572 ZW10

Column: 41598_2023_38681_MOESM1_ESM.pdf-477-DEFB103B
Caption: statistically significant increase of Myc in normal compared to tumour tissue (Supplementary file, Fig. **S1**)  Supplementary Information
Genes (24): B3GNT5 CCL16 CCL26 CHST11 COL13A1 CPA3 CTSG DCST1 FAIM GDPD5 HAMP IKZF3 KNDC1 NLRP1 PADI1 RASAL2 RNF19A RPS13 RYR2 SLC39A11 SLIT3 VIT WWTR1 ZFAT

Column: 41598_2023_38681_MOESM1_ESM.pdf-477-BMX
Caption: statistically significant increase of Myc in normal compared to tumour tissue (Supplementary file, Fig. **S1**)  Supplementary Information
Genes (25): AFAP1 AGO2 ASTE1 BMAL2 CARTPT CXCR3 DHX36 FPR1 IL5RA KDM6B KIF9 LRRC37A2 MAGEL2 NDRG4 NEDD4 PABIR1 PILRA SCN10A SH3GL2 SIGLEC7 SLC27A3 SLC5A4 STAB1 ZFP69B ZMYND15

Column: 41598_2023_38681_MOESM1_ESM.pdf-477-C14orf139
Caption: statistically significant increase of Myc in normal compared to tumour tissue (Supplementary file, Fig. **S1**)  Supplementary Information
Genes (25): ADGRB1 BTN2A2 C4orf51 CCRL2 CD33 CHAF1B CRYBB1 DAAM2 DQX1 FIG4 FRMD4A IL7R MYO1C NCF4 NOL8 PSG2 RAB7A RELT SIGLEC5 SLA SLC67A1 TTLL7 UBR5 URB2 ZBED2

Column: 41598_2023_38681_MOESM1_ESM.pdf-477-CDC7
Caption: statistically significant increase of Myc in normal compared to tumour tissue (Supplementary file, Fig. **S1**)  Supplementary Information
Genes (25): ACSL6 ADAM15 ADGRL3 ARHGAP45 AVPR1B BTBD8 CDC42EP3 CLDN7 CMTM3 EXPH5 GDF7 GLIPR1 GP1BA IL1RN KLC3 MEX3B NUDT16 NXN QTRT2 SCPEP1 SLC39A14 SOWAHC SOX5 TREML2 ZNF281

Column: 41598_2023_38681_MOESM1_ESM.pdf-477-CEACAM21
Caption: statistically significant increase of Myc in normal compared to tumour tissue (Supplementary file, Fig. **S1**)  Supplementary Information
Genes (27): ACER2 ADAMTS15 ADAP2 C19orf38 CSF2RB CXCL16 CYRIB DENND4C HTR1B IL13RA1 IL34 ITPRIP LPL MAT2A MEF2D MYORG NFASC OR2AE1 P2RY6 PRG2 RAB6B RMI2 SLC2A14 SLC2A3 SORD TMEM106A TNFSF8

Column: 41598_2023_38681_MOESM1_ESM.pdf-477-GHR
Caption: statistically significant increase of Myc in normal compared to tumour tissue (Supplementary file, Fig. **S1**)  Supplementary Information
Genes (24): C1QA CCNB3 CD1A CDH11 CHST6 COMMD2 CYFIP1 DICER1 ELF5 INVS IPO7 KIF26A KLHL33 MDK MRE11 MYOZ3 PRPF38B RSPH9 SEC14L1 SNX4 TLR4 TMEM167B TREM1 WNT7B

Column: 41598_2023_38681_MOESM1_ESM.pdf-478-IL17B
Caption: statistically significant increase of Myc in normal compared to tumour tissue (Supplementary file, Fig. **S1**)  Supplementary Information
Genes (24): AKAP12 ASAP1 ASPN CACNA1F CBLL2 CCNP CDH6 CXCR4 CYRIA DNAH1 FAM78A GNAI2 KLHL6 LUM LXN MYH3 NAA50 NT5C1B SLAMF1 TFF2 TJP2 TMEM44 TMOD2 TPSAB1

Column: 41598_2023_38681_MOESM1_ESM.pdf-478-CXorf49B
Caption: statistically significant increase of Myc in normal compared to tumour tissue (Supplementary file, Fig. **S1**)  Supplementary Information
Genes (26): ANKRD26 ARHGAP44 BAG4 BMP2K CCDC191 CD163 CD300C DEFA4 EFCC1 ELF4 FILIP1L GBP1 H3-5 HEG1 HTR2B MN1 P2RX1 PATL1 PRMT2IP PSG3 PSG5 PTCHD4 RBMS3 TBC1D23 TRPV2 UGCG

Column: 41598_2023_38681_MOESM1_ESM.pdf-478-ACAD9
Caption: statistically significant increase of Myc in normal compared to tumour tissue (Supplementary file, Fig. **S1**)  Supplementary Information
Genes (24): CYP1B1 CYP4B1 EHD4 ELOVL4 FBLIM1 FCHSD2 FPR3 GOLGB1 HEPH HTRA4 IGFALS LHX6 MCTS2 MGAT3 MMP7 SIGLEC14 SIGLEC6 SLC12A8 SNAI1 SOBP TAF2 TMEM150B VASH1 ZNF470

Column: 41598_2023_38681_MOESM1_ESM.pdf-478-PALLD
Caption: statistically significant increase of Myc in normal compared to tumour tissue (Supplementary file, Fig. **S1**)  Supplementary Information
Genes (26): ARMC8 AZIN1 CERCAM EMILIN1 ENTPD2 GSN IFNK KCNK6 LTBP1 MTCP1 NFATC1 PDCD1LG2 PKD2L1 PLAU RGS7BP SLC1A3 SPTBN1 STK3 TADA2A TMEM233 TMEM65 TOPBP1 WASHC5 WNT9A ZBTB11 ZNF347

Column: 41598_2023_38681_MOESM1_ESM.pdf-478-SLC1A7
Caption: statistically significant increase of Myc in normal compared to tumour tissue (Supplementary file, Fig. **S1**)  Supplementary Information
Genes (25): AMZ1 ARHGAP30 ART4 C4A CCDC80 CEL CHSY3 CNOT12 CXCL13 DPH6 EGFL6 EMILIN2 EMP2 F2R GNB4 MOCS1 PAK1IP1 PIK3AP1 SAA2 SLC2A5 SRL TET3 TMEM130 TMEM132E ZNF471

Column: 41598_2023_38681_MOESM1_ESM.pdf-478-C1R
Caption: statistically significant increase of Myc in normal compared to tumour tissue (Supplementary file, Fig. **S1**)  Supplementary Information
Genes (26): ALPK2 BFSP2 CD200R1 CDC26 CLDN11 CLDN6 DGKA FABP5 GAPVD1 GLI3 GOLGA7 IL10RA IMPG1 LHFPL6 LYZ MTMR4 MYBPC2 MYO9B NCR3LG1 PLA2G2D POSTN PTGFRN SERPIND1 SERPINE1 SLC9A1 TNFAIP2

Column: 41598_2023_38681_MOESM1_ESM.pdf-478-DDR2
Caption: statistically significant increase of Myc in normal compared to tumour tissue (Supplementary file, Fig. **S1**)  Supplementary Information
Genes (25): ATP10A CD79B CFH CSRP1 FMN2 GRK5 HOOK1 HTRA3 KIAA1755 MTF2 MXRA8 OBP2B OR11H4 OR13J1 PLEKHO2 POU6F2 PPP1R14A PRND PSG4 RGS13 SFRP1 SYTL1 TLX2 VCAM1 WNK2

Column: 41598_2023_38681_MOESM1_ESM.pdf-478-SLC11A1
Caption: statistically significant increase of Myc in normal compared to tumour tissue (Supplementary file, Fig. **S1**)  Supplementary Information
Genes (27): ADAMTS6 ATG3 BHLHA15 CHRD ECM1 IBSP IL2RA ITGA7 KIF7 KYAT3 LMTK1 MRC2 NR5A1 PABPC1 POU2AF1 PTPN2 RABL3 RASSF3 RNF20 RYBP SAPCD1 SDS SERPINH1 SIGLEC1 SPSB1 TNFRSF11A TYW1B

Column: 41598_2023_38681_MOESM1_ESM.pdf-478-ZNF385D
Caption: statistically significant increase of Myc in normal compared to tumour tissue (Supplementary file, Fig. **S1**)  Supplementary Information
Genes (27): APOLD1 APPL1 CC2D2B CD19 CHST15 CNOT7 CNTNAP1 CTTNBP2NL FAM131B FRMD4B HACD2 HDGFL3 IL22RA1 KASH5 KIF3C KRT1 NID2 NTRK2 PIGA RTL3 SEMA7A SLC31A1 SLC45A3 TMEM119 TMPRSS4 TUBB2B VLDLR

Column: 41598_2023_38681_MOESM1_ESM.pdf-478-DPPA4
Caption: statistically significant increase of Myc in normal compared to tumour tissue (Supplementary file, Fig. **S1**)  Supplementary Information
Genes (23): ACRBP ANGPTL2 C1RL CALHM2 CDV3 DCAF10 FERMT3 FHL5 FOLR2 FOXN2 GGT5 IARS1 IGFBP2 IL21R MFAP5 MICAL2 MYEOV PLXDC1 RBM12 SRSF2 TBXA2R TEX10 VSIG4

Column: 41598_2023_38681_MOESM1_ESM.pdf-478-C6orf227
Caption: statistically significant increase of Myc in normal compared to tumour tissue (Supplementary file, Fig. **S1**)  Supplementary Information
Genes (24): ALDH1B1 ANO1 ARHGAP23 ARID1B ARMC1 CAPN14 CBX2 CHMP4C CORO2A DAPP1 EPB41 FBN2 GFI1 H1-0 IL17F LINGO3 MAP7D1 MCMBP MYH9 MYO5C RAB27A SAMSN1 STRBP SYT12

Column: 41598_2023_38681_MOESM1_ESM.pdf-479-MTUS1
Caption: statistically significant increase of Myc in normal compared to tumour tissue (Supplementary file, Fig. **S1**)  Supplementary Information
Genes (25): B4GALT1 B4GALT4 CLEC10A FAM180A FBLN5 FCRL4 GJC1 GPR176 GPRC5A GSR ISLR LILRB5 MALL MRGPRF OLFML2B PDE3A PIK3CD PRTFDC1 PTP4A3 SMC5 STAG1 TAGLN TATDN1 UBAP2 ZNF880

Column: 41598_2023_38681_MOESM1_ESM.pdf-479-PHF20L1
Caption: statistically significant increase of Myc in normal compared to tumour tissue (Supplementary file, Fig. **S1**)  Supplementary Information
Genes (27): ANTXR1 CACNA1I CALB2 CILP2 CLEC5A DBX1 DCAF12 EDIL3 FCRL5 FOXF2 GALNT5 GTF3C4 INKA2 LAMA4 MS4A3 NAA35 PHLDB1 PHYHIP PRELP PRRT4 PXDN RHEX SYNE3 TIPARP TPSB2 TRAM2 TRPV3

Column: 41598_2023_38681_MOESM1_ESM.pdf-479-PTGIS
Caption: statistically significant increase of Myc in normal compared to tumour tissue (Supplementary file, Fig. **S1**)  Supplementary Information
Genes (25): ADAM19 AKNA AQP9 BTLA CALHM5 COL5A1 COL5A2 CSTA DERL1 FMOD GPR183 HSPB6 IGSF10 KDM4C LMCD1 LOXL2 MMP28 NLRP12 PLTP PRICKLE2 RHPN2 SLC2A10 SPTBN5 TNC TNFAIP6

Column: 41598_2023_38681_MOESM1_ESM.pdf-479-CAPN8
Caption: statistically significant increase of Myc in normal compared to tumour tissue (Supplementary file, Fig. **S1**)  Supplementary Information
Genes (26): APOBEC3C CCDC171 CNN3 COL14A1 COL6A3 DLEC1 GATA1 HDC JAG2 JCHAIN KRT5 LEP MELTF NAV2 OXTR PITPNC1 PLEKHG2 RASSF2 RB1CC1 SLC16A6 THBS1 TPM2 TSR1 VCAN ZNF660 ZNF782

Column: 41598_2023_38681_MOESM1_ESM.pdf-479-CCL8
Caption: statistically significant increase of Myc in normal compared to tumour tissue (Supplementary file, Fig. **S1**)  Supplementary Information
Genes (27): ACP5 ACTG2 ANKDD1A CGAS CNTN2 DLX2 ECM2 GALNT6 GPR161 LDB3 LRRK1 LSAMP MYO7B NEK4 NLRP8 NOL4L NOTCH3 RAD23B SARM1 SLC25A32 SULF1 SULT1B1 TGFB1I1 TGFBI TNFRSF17 TREML4 ZNF135

Column: 41598_2023_38681_MOESM1_ESM.pdf-479-CCR7
Caption: statistically significant increase of Myc in normal compared to tumour tissue (Supplementary file, Fig. **S1**)  Supplementary Information
Genes (26): ACTA2 ACTN1 CD44 CIITA CPXM1 ELN FAM76B FAP FOXO3 GMPS H3-3B HAPLN3 KPNA4 KRTAP1-5 MCAM MCUB NSD3 PKP1 PRSS35 R3HCC1L SNRK SRPX2 TCF7 THBS2 TPM4 TTF1

Column: 41598_2023_38681_MOESM1_ESM.pdf-479-ITIH1
Caption: statistically significant increase of Myc in normal compared to tumour tissue (Supplementary file, Fig. **S1**)  Supplementary Information
Genes (27): ABTB1 ADGB CALD1 CCL13 CSF1 DCLK3 ECEL1 FEZ1 GMEB1 IL10RB KLHL4 LMOD1 LTBP4 MMP14 MS4A2 NECTIN4 OSBPL11 PDCD10 PGAP2 PMP22 RHBDL2 SH3PXD2A SH3RF3 TSPAN2 VGLL3 ZDHHC2 ZNF681

Column: 41598_2023_38681_MOESM1_ESM.pdf-479-MCART6
Caption: statistically significant increase of Myc in normal compared to tumour tissue (Supplementary file, Fig. **S1**)  Supplementary Information
Genes (23): BST1 COL15A1 COL4A2 CYB5R2 FCRL2 FXYD1 GPR160 HSPG2 MAP3K12 MFSD11 MYH11 OSR2 PADI2 PODN PTCRA RAB42 RIN1 ROBO2 RPGRIP1 SERPINF1 SMARCA1 SYNJ2 ZNF382

Column: 41598_2023_38681_MOESM1_ESM.pdf-479-PALMD
Caption: statistically significant increase of Myc in normal compared to tumour tissue (Supplementary file, Fig. **S1**)  Supplementary Information
Genes (27): ADAMTS12 AGPAT4 APOL4 ART5 C2 CAVIN1 COL10A1 COL3A1 COXFA4L3 FCAR FN1 GLIPR2 GNG10 GSDME HTR1F IL24 KCNQ4 MICAL2 NBPF3 PALM2AKAP2 PRRX1 SMOC2 SNAI2 SYT13 TLNRD1 VWA7 ZNF229

Column: 41598_2023_38681_MOESM1_ESM.pdf-479-STAG3
Caption: statistically significant increase of Myc in normal compared to tumour tissue (Supplementary file, Fig. **S1**)  Supplementary Information
Genes (26): CCL18 CD27 CNN1 COL12A1 COL1A1 COX6B2 FAM120A FNDC3B HIP1 KCNMB1 KRTAP5-4 LILRA6 NCF1 NFYA PCSK5 PDLIM4 POMK POU2F2 S100B SERPINA9 SLC24A3 SYNPO2 TM6SF1 TMEM200B TNNT3 ZNG1F

Column: 41598_2023_38681_MOESM1_ESM.pdf-479-C9orf64
Caption: statistically significant increase of Myc in normal compared to tumour tissue (Supplementary file, Fig. **S1**)  Supplementary Information
Genes (23): ADAMTS10 ADGRA2 CCIN CHMP5 COL4A1 COL6A2 DAGLA DEFB1 FNDC1 FOXO3B KAT6A KIRREL1 KRT17 MTAP MYL9 MYOM1 NOM1 NRXN2 PLAA SEC22A SPAG1 TIMP1 WFDC1

Column: 41598_2023_38681_MOESM1_ESM.pdf-480-CD109
Caption: statistically significant increase of Myc in normal compared to tumour tissue (Supplementary file, Fig. **S1**)  Supplementary Information
Genes (24): ACSL5 BMP2 C21orf91 C6 CELF6 COL5A1 FBXO25 FCGR2C HHIPL1 ISY1 MC1R MYF6 NNAT NPFFR2 PDGFRL RBM18 SERINC2 SLC25A52 SLURP1 TEAD2 TLE1 ZNF789 ZSCAN10 ZWILCH

Column: 41598_2023_38681_MOESM1_ESM.pdf-480-PDLIM3
Caption: statistically significant increase of Myc in normal compared to tumour tissue (Supplementary file, Fig. **S1**)  Supplementary Information
Genes (22): ADA AGO3 AOX1 C11orf58 CDCA4 CFAP54 FLVCR1 GFOD1 GGH HLA-DQB1 ITPRIP KLRK1 NEU4 NFKB1 PDXDC1 POLE3 PPP1R15B SLC17A3 SRSF7 SSRP1 TMEM39A TRPM6

Column: 41598_2023_38681_MOESM1_ESM.pdf-480-PAPPA
Caption: statistically significant increase of Myc in normal compared to tumour tissue (Supplementary file, Fig. **S1**)  Supplementary Information
Genes (24): ACSL1 ARHGAP31 CBLB CELF1 CELF5 COL5A2 CST7 GLIPR1 GPR173 HOATZ HPSE LGALS7B LIF LILRA4 NAA35 PPP1R1A PTPDC1 RAB41 SEC24D SMC5 TIGIT TRAF2 USP48 ZNF705A

Column: 41598_2023_38681_MOESM1_ESM.pdf-480-COL1A2
Caption: statistically significant increase of Myc in normal compared to tumour tissue (Supplementary file, Fig. **S1**)  Supplementary Information
Genes (22): ATM C12orf42 C20orf204 CEP89 CH25H CLMB EEF1A2 ESR2 IRAK2 METTL27 PATL1 PKP1 PUM3 QSOX2 RASSF2 RDH5 RMDN3 RNF183 SERINC4 TACC1 TKT UBA6

Column: 41598_2023_38681_MOESM1_ESM.pdf-480-ADAM12
Caption: statistically significant increase of Myc in normal compared to tumour tissue (Supplementary file, Fig. **S1**)  Supplementary Information
Genes (21): ADCY7 BIRC3 C4A CTNND1 DAPP1 FKBP10 GNB1 GPR141 KRT79 MFAP2 NIBAN2 PGBD4 PRRT2 RIMS3 SEC11C SERPINA3 SLCO5A1 SPPL2A TARDBP TMEM44 ZNF586
